Paper: PMC10652348
Gene lists read by software from the paper's tables and supplementary files (Rummagene). Names were converted to human gene symbols, whatever the organism studied; row order is not kept.

Column: ACEL-22-e13975-s001.xlsx-Table_S4_-_CrsSec_Rep_in_CHS-Unnamed_2
Caption: were measured at baseline. The detailed definitions of the covariates are summarized in Table **S12**  Tables S1–S18  Click here for additional data file
Genes (204): ABHD14A, ADAMTSL1, ADH4, ADIPOQ, AFM, ALDOB, ALDOC, ANGPT2, ANGPTL1, ANGPTL3, ANP32B, ANTXR2, APCS, APOA1, APOF, ASB9, ATF6, ATP1B2, B2M, BCHE, C5, C9, CAPG, CBLN4, CCDC80, CCL23, CD300A, CD300C, CD46, CD5, CD59, CDH3, CERT1, CHRDL1, CHST15, CILP, CLEC3B, CLSTN3, CNDP1, CNPY3, COL10A1, COL28A1, COL6A3, CPLX2, CST3, CTSB, CXCL12, CXCL16, DEFA5, DLK1, DLK2, DNAJB9, DSC2, DSG2, EDA2R, EFEMP1, EFNA2, EFNA4, EFNA5, EFNB2, EGFR, ENG, ENO3, ENPP5, EPHA10, EPHA2, EPHB4, ESAM, ESM1, EWSR1, F3, FGFBP1, FGFR1, FLRT2, FLT4, FMOD, FSTL1, FSTL3, GABARAP, GAS1, GDF15, GHR, GM2A, GOLM1, GPD1, H2AC25, H2BC21, H2BC26, HAVCR1, HAVCR2, HS6ST2, HSPA1B, HSPB6, IBSP, IFI16, IGFALS, IGFBP2, IGFLR1, IL15RA, IL18BP, IL1R1, IL33R, INHBB, ITIH3, ITIH4, KERA, KLKB1, KRT20, LEFTY2, LEP, LMAN2, LRP10, LRP11, LRRC15, LST1, LTBP4, MAP1LC3A, MASP1, MATN2, MATN3, MB, MMP12, MSMP, MUC16, MXRA7, NBL1, NELL2, NMB, OGN, OIT3, PAPPA, PDGFD, PGR, PGRMC1, PI3, PIANP, PLA2G12B, PLAUR, POSTN, PRKCSH, PTK7, PTN, PUF60, PXDN, QPCTL, RANBP3, RBFOX2, RBL2, REG1A, REG1B, REG3A, REG4, RET, RNASE1, RNASET2, ROR1, ROR2, RSPO1, RSPO3, SCARA5, SCARF2, SELENOM, SERPINA1, SERPINA11, SERPINA3, SERPINF2, SET, SFRP1, SHBG, SLIT2, SMOC1, SPINK9, SPINT2, SPON1, SPON2, SPP1, ST6GALNAC6, SUMO2, SVEP1, TAGLN, TFF3, THBS2, TIMP1, TIMP4, TINAGL1, TMEM132C, TMPO, TMX3, TNFRSF11B, TNFRSF19, TNFRSF1A, TNFRSF1B, TNFSF15, TNNT2, TREM1, TWSG1, TXNDC5, UNC5B, VEGFA, VEGFD, VIT, WFDC1, WFDC2, WNT5A

Column: ACEL-22-e13975-s001.xlsx-Table_S9_-_Regulator_Prefrailty-Table_S9_Upstream_regulators_for_prevalent_prefrailty-associated_proteins_at_FDR_p_0_05
Caption: were measured at baseline. The detailed definitions of the covariates are summarized in Table **S12**  Tables S1–S18  Click here for additional data file
Genes (247): ABL1, ACTG1, ACTN4, ADGRE2, ADORA3, AHR, APOC3, AR, ARNT, BCOR, BMP7, BRD2, BSG, BTG2, CABIN1, CALR, CBX5, CCL2, CCN1, CCN2, CCNA1, CD36, CD44, CDK5R1, CDKN1A, CEBPB, CIP2A, COL18A1, CSF1, CSF2, CTNNB1, CTSG, CXCR4, DDR2, DDX28, DICER1, DLL4, DLX1, DNAJA3, DNMT1, EDNRB, EGF, EGFR, EHF, EOGT, EPAS1, ERBB2, ERBB3, ESR1, ESR2, ETV1, EZH2, F3, F7, FANCC, FBLN2, FCGR2A, FGF1, FGF2, FGF8, FLOT2, FOSL1, FOSL2, FOXO1, GDF15, GDF2, GLI1, GLI2, GLIS1, GPR39, GRB10, GRN, HAVCR1, HGF, HGS, HIF1A, HIF3A, HIVEP1, HMGB2, HMOX1, HNF1A, HNF4A, HNRNPA2B1, HOXA5, HSF1, HTRA1, IFNG, IGF1, IGF2R, IGFBP2, IGFBP5, IL10, IL11, IL13, IL17A, IL18, IL1A, IL1B, IL2, IL33, IL4, IL6, ILF3, ILK, IRF2, IRS1, IRS2, IRX1, ITCH, ITGA6, ITGB1, JAG1, JAG2, JUNB, KDM3A, KDM3B, KRAS, KRT14, LAMA4, LAMB1, LDHA, LEPR, LHX1, LIPG, LLGL2, LPL, LRIG1, LTBP2, MAFB, MAVS, MDM2, MED16, MFAP5, MGP, MMP1, MSX1, MYOC, MYOCD, NAA10, NAMPT, NCOA3, NEU3, NFIX, NFKB1, NMNAT1, NOTCH1, NPM1, NR3C1, NRXN1, NSUN6, OCLN, ONECUT2, OSM, OSMR, PAEP, PARG, PARP1, PHB2, PIK3CA, PLCL1, PLG, PNN, POMGNT1, PPARD, PRKAA1, PROX1, PTAFR, PTH, RARA, RASSF8, RC3H2, REL, RELA, RHOB, RIGI, RNASE2, RRAS2, RUNX2, RXRA, S100A10, S100A4, S100A9, SALL4, SART1, SATB2, SEL1L, SFN, SGK1, SIRT6, SLC2A1, SMAD3, SMARCA4, SORL1, SOX4, SP1, SP3, SP4, SPDEF, SPRY2, SRC, SSTR2, STAT3, STAT5A, STING1, SUZ12, TCF7L2, TERT, TGFA, TGFB1, TGFB2, TGFB3, THRB, TIA1, TINCR, TNF, TNFRSF12A, TP53, TP63, TPM3, TREM1, TRIM3, TWIST1, UHRF1, USF2, USP1, USP15, USP38, USP8, VEGFA, VTN, WNT5A, WT1, XBP1, YBX1, YWHAZ, ZMYND10, ZNF100, ZNF24, ZNF254, ZNF429, ZNF43, ZNF431, ZNF528, ZNF665, ZNF708, ZNF85, ZNF91

Column: ACEL-22-e13975-s001.xlsx-Table_S10_-_Regulator_Frailty-Table_S10_Upstream_regulators_for_prevalent_frailty-associated_proteins_at_FDR_p_0_05
Caption: were measured at baseline. The detailed definitions of the covariates are summarized in Table **S12**  Tables S1–S18  Click here for additional data file
Genes (254): ABL1, ACTN4, ADGRE2, ADIPOQ, ADORA3, AHR, APOC3, APOE, AR, ARNT, BCL2L1, BIRC3, BMP7, BSG, BTG2, CABIN1, CAMK4, CBX5, CCL2, CCL5, CCN2, CCNA1, CD36, CD44, CDH1, CDK5R1, CDKN1A, CDKN2A, CIP2A, CLDN7, COL18A1, CSF1, CTNNB1, CTSG, CXCL12, CXCL8, CXCR4, DDR2, DLGAP1, DNAJA3, DNAJB6, DUSP1, EGF, EGFR, EHF, EIF4E2, EPAS1, ERBB2, ERBB3, ESR1, ESR2, ETV1, EZH2, F3, F7, FABP5, FAS, FBLN2, FCGR2A, FGF1, FGF2, FGF8, FLOT2, FOSL1, FOXA2, FUBP1, GATA4, GDF15, GK, GLI1, GLIPR2, GNA12, GPR39, GRN, HAND2, HAS2, HGF, HGS, HIF1A, HIF3A, HMOX1, HNF1A, HNF4A, HNRNPA2B1, HOXA5, HSF1, HSPA9, HTRA1, IFNG, IGF1, IGFBP2, IGFBP5, IL10, IL11, IL13, IL17A, IL17F, IL18, IL1A, IL1B, IL2, IL3, IL33, IL6, IL6R, INHBA, IRF2BP1, IRS1, IRX1, ITGB1, JUN, KDM3A, KDM3B, KMT2D, KRAS, KRT14, LDHA, LEP, LHX1, LIPG, LLGL2, LPL, LRIG1, LTBP2, MAFB, MAP2K1, MAP3K21, MAPK14, MBD2, MDM2, MED16, METTL3, MFAP5, MGP, MSX2, MTDH, MYD88, MYOC, MYOCD, NAA10, NAMPT, NEDD9, NEU3, NEUROG1, NFAT5, NFIX, NFKB1, NFKBIZ, NLRP12, NOTCH1, NOX4, NR1H4, NR3C1, OCLN, OSM, PARG, PARP1, PAXIP1, PDLIM2, PHB2, PIK3CA, PIN1, PLAUR, PLG, PNN, POMC, POMGNT1, POSTN, PPARA, PPARD, PPARG, PRKAA1, PRNP, PROX1, PTAFR, PTGS2, PTN, QKI, RAD21, RARA, RC3H2, RELA, RETN, RHOB, RIGI, RNASE2, ROR1, RORA, RRAS2, RUNX2, RXRA, S100A10, S100A4, S100A9, SALL4, SART1, SATB2, SEL1L, SERPINB7, SFN, SH2D5, SIX2, SMAD2, SMAD3, SMARCA4, SNCA, SORL1, SOX4, SP1, SPDEF, SPP1, SPRY2, SREBF1, SRPK1, STAT3, STAT5A, STING1, SUZ12, TAB1, TBX5, TCF7L2, TGFA, TGFB1, TGFB2, TGFB3, THRB, THY1, TKT, TNF, TNFRSF12A, TNFSF12, TNFSF15, TP53, TP63, TP73, TPM3, TRAF3, TRAF6, TREM1, TRIM3, TWIST1, UBA1, USP15, USP38, VEGFA, VTN, WNT5A, YAP1, YBX1, YWHAZ, ZC3H12A, ZMYND10, ZNF24, ZXDC

Column: ACEL-22-e13975-s001.xlsx-Table_S11_-_Regulator_Inc_Frail-Table_S11_Upstream_regulators_for_incident_frailty-associated_proteins_at_FDR_p_0_05
Caption: were measured at baseline. The detailed definitions of the covariates are summarized in Table **S12**  Tables S1–S18  Click here for additional data file
Genes (121): ACVR1B, ACVR1C, ADGRG1, ADORA2B, AGRP, ALOX15B, AR, BCL6B, CAMTA1, CBX5, CCN1, CD44, CIRBP, COL18A1, CTNNB1, CTTN, CXCL8, DHRS7, DNAJA3, EGFR, EGLN3, EGR1, EIF2AK3, ENPP1, EOGT, ERBB2, ESR1, F3, F7, FANCC, FBLIM1, FLOT2, GALNT6, GJB1, GLCCI1, GLI1, GLIS3, GPR39, H3C14, HOOK3, IARS1, ID4, IFNG, IGF1, IL13, IL1A, IL1B, IL21, IL33, IL4, IL6, ILF3, IRS1, IRS2, ITGA6, KRAS, LDHA, LEP, LIPG, LPL, MAP2K1, MAP3K13, MAP4, MBP, MC3R, MYOC, MYOCD, NDP, NFIX, NFKB1, NOTCH1, NPM1, PACSIN2, PAK1, PDE3A, PELP1, PLXND1, PNN, PPARD, PPARG, PPARGC1A, PRDM1, PRRX1, RAP1A, RARA, RB1, RRAS2, RUNX2, SEMA4A, SIX1, SMAD2, SMAD3, SMAD7, SORL1, SP1, SP3, SP4, SRSF6, SSTR2, STAT3, STAT5A, TARDBP, TBC1D16, TCF7L2, TCHP, TGFA, TGFB1, TINCR, TNF, TNFRSF10A, TNFSF9, TP63, TRIM3, TSC22D3, TWIST1, TXN, UCP3, VPS25, XDH, ZFP36L1, ZGPAT
